Paper: PMC8366453
Source: Rummagene, which extracts columns of genes from supplementary tables. Genes are given as human symbols even where the study used another organism, and not in the table's order.

Column: JCMM-25-6115-s001.docx-0-Gene
Caption: STEMdiffTM CM differentiation kit (Stemcell Technologies) according to the company protocol (Document #DX21496). See **Supplemental Methods**  Supplementary Material  Click here for additional data file
Genes (10): MYH7, NPPA, NKX2-5, TNNT2, SOX2, RYR2, PLN, TUBB1, TNNI3, NANOG

Column: JCMM-25-6115-s001.docx-1-Marker; JCMM-25-6115-s001.docx-1-Marker_1
Genes (7): NKX2-5, TNNI3, PLN, SOX2, NANOG, NPPA, TNNT2
